Paper: PMC5836539 (part 3 of 13)
Source: Rummagene, which extracts columns of genes from supplementary tables. Genes are given as human symbols even where the study used another organism, and not in the table's order.

Column: MSB-14-e7858-s004.xlsx-SK-Mel28vs24_DMSO-Gene_names
Caption: Overall, we identified ~7,000 proteins and ~15,500 phosphosites with a localization probability > 0.75 (**Dataset EV2**)  Dataset EV2  Click here for additional data file
Genes (1523): A2M, AARS1, AASDHPPT, ABCB6, ABCB8, ABCC1, ABCD1, ABCD3, ABCE1, ABCF1, ABCF2, ABCF3, ABHD11, ABI1, ABRACL, ACAA1, ACAD8, ACADM, ACADS, ACAP2, ACAT2, ACBD3, ACO2, ACOT13, ACOT2, ACOT7, ACOX1, ACSF2, ACSL4, ACSS1, ACSS2, ACTC1, ACTN4, ACTR1A, ACY1, ACYP1, ADAM10, ADAM9, ADD1, ADD3, ADH5, ADISSP, ADSL, ADSS2, AFG3L2, AGAP3, AGK, AGL, AGO2, AGPS, AGRN, AGTRAP, AIFM1, AK1, AK2, AK4, AK6, AKAP11, AKAP12, AKAP8, AKAP8L, AKR1B1, AKT1, ALCAM, ALDH1A1, ALDH1A3, ALDH1B1, ALDH1L2, ALDH3A2, ALDH6A1, ALDH9A1, ALG2, AMDHD2, AMPD2, ANAPC7, ANKRD28, ANKRD44, ANKS1A, ANO6, ANP32A, ANXA1, ANXA2, ANXA3, ANXA6, AP1G1, AP1S1, APEH, APOBEC3C, APOL2, APOO, ARF4, ARF5, ARFGAP2, ARFGAP3, ARFGEF2, ARFIP1, ARFIP2, ARHGAP1, ARHGAP12, ARHGAP35, ARHGAP5, ARHGEF10, ARHGEF11, ARHGEF12, ARIH1, ARL3, ARL6IP5, ARL8B, ARMC6, ARMC8, ARMC9, ARMCX3, ARPC4, ARSA, ASAH1, ASAP2, ASB9, ASCC3, ASPH, ASPSCR1, ASRGL1, ATAD3A, ATAD3B, ATG7, ATIC, ATL3, ATM, ATOX1, ATP13A1, ATP1B1, ATP2B4, ATP5MG, ATP5PO, ATP6V0A1, ATP6V0D1, ATP6V1C1, ATP6V1G1, ATPAF1, ATRN, ATXN10, ATXN3, B2M, BACH1, BAG2, BAG5, BAIAP2, BAIAP2L1, BANF1, BAX, BAZ1B, BCAT2, BCHE, BCKDHB, BCKDK, BCL2L13, BCS1L, BDH1, BECN1, BID, BIN1, BKGD, BLVRB, BMS1, BOD1L1, BOLA2, BOP1, BPNT2, BSDC1, BTAF1, BTF3L4, BUD31, BYSL, BZW2, C1QBP, CA8, CACYBP, CADM1, CALD1, CALM1, CALR, CALU, CAMK2D, CAMSAP2, CANX, CAP1, CAP2, CAPG, CAPN1, CAPN2, CAPS, CAPZA1, CARHSP1, CARS1, CARS2, CASP1, CASP3, CAV1, CAVIN1, CAVIN3, CBS, CBX5, CC2D1A, CC2D1B, CCAR2, CCDC134, CCDC22, CCDC43, CCDC50, CCDC88A, CCDC93, CD109, CD44, CD58, CD59, CD63, CD81, CD9, CD99, CDC123, CDC42BPB, CDC42EP4, CDC50A, CDC73, CDH2, CDIPT, CDK2, CDK4, CDK5, CDK6, CDKN2AIP, CDS2, CEBPB, CELF1, CELF2, CEMIP2, CEP131, CEP41, CETN2, CFDP1, CFL1, CHCHD4, CHD1, CHD1L, CHMP4B, CHMP7, CHTF18, CIAO2B, CIRBP, CISD1, CKAP4, CKAP5, CLASP2, CLCC1, CLCN7, CLN5, CLPP, CLPTM1, CLPTM1L, CLTB, CLUH, CMBL, CMC1, CNN2, CNN3, CNOT12, CNP, CNPY2, CNPY4, CNRIP1, CNTNAP3, COA6, COASY, COBLL1, COG3, COMMD1, COMMD3, COMMD7, COMMD9, COMT, COPS2, COPS3, COPS4, COPS5, COPS6, COPS7A, COPS8, COTL1, COX20, CPD, CPM, CPNE3, CPPED1, CPQ, CPT2, CRELD1, CRIP2, CRYAB, CRYZ, CSE1L, CSNK1D, CSNK2A1, CSRP1, CSTB, CTH, CTNNA1, CTNNB1, CTNND1, CTR9, CTSB, CTSD, CTSZ, CUL5, CUX1, CYB5A, CYB5B, CYP20A1, CYP27A1, CYRIB, DAB2, DAD1, DAG1, DAP, DAP3, DARS2, DBNL, DBR1, DCAF13, DCBLD2, DCPS, DCT, DCTD, DCTPP1, DCUN1D5, DDAH2, DDB1, DDI2, DDT, DDX18, DDX27, DDX54, DDX55, DECR1, DECR2, DEK, DERA, DFFA, DHCR24, DHRS1, DHRS11, DHX29, DHX30, DHX32, DHX36, DHX38, DIAPH2, DIMT1, DIS3, DMAC2L, DNAJA3, DNAJB1, DNAJB4, DNAJC11, DNAJC13, DNAJC3, DNAJC7, DNASE2, DNM1L, DNTTIP2, DOCK1, DOCK10, DPP3, DPY19L1, DPY30, DPYSL2, DPYSL3, DTX3L, DUSP3, DYNC1LI1, ECE1, ECH1, ECI1, ECM1, ECPAS, ECSIT, EDC4, EDF1, EEF1D, EEF1G, EFHD2, EHBP1, EHD1, EHD2, EHD3, EHHADH, EHMT1, EIF2B2, EIF2B4, EIF2B5, EIF4A2, EIF4E, EIF4G3, EIF4H, ELAC2, ELMO1, ELMO2, ELMOD2, ELOA, ELOVL1, ELP2, EML2, EML4, ENAH, ENDOD1, ENG, ENO1, ENSA, EPB41, EPB41L1, EPB41L2, EPB41L3, EPHX1, EPS8, ERAP2, ERGIC1, ERLEC1, ERLIN1, ERLIN2, ERP44, ESF1, ESYT1, ESYT2, ETFA, ETFB, EXD2, EXOC3, EXOC4, EYA3, FABP5, FAF2, FAH, FAHD1, FAHD2A, FAM114A1, FAM114A2, FAM3C, FAR1, FARP1, FASTKD2, FASTKD4, FASTKD5, FBL, FCRLA, FDFT1, FDX1, FDXR, FERMT2, FGD4, FHL2, FKBP1A, FKBP2, FKBP3, FKBP9, FLNA, FLNB, FLNC, FMNL2, FN3KRP, FNBP1, FNBP1L, FNDC3A, FNTB, FRMD5, FSCN1, FTO, FTSJ3, FUBP3, FUCA1, FUCA2, G6PD, GALE, GALNS, GALNT7, GAMT, GANAB, GAPDH, GAPDHS, GAPVD1, GAS7, GATAD2A, GATAD2B, GBE1, GBF1, GBP1, GCC2, GCSH, GDAP1, GFM1, GFM2, GFPT1, GFUS, GGA1, GGA2, GGH, GIPC1, GIT1, GK, GLA, GLB1, GLG1, GLO1, GLRX, GLRX3, GLS, GLUD1, GLYR1, GM2A, GMDS, GMPPA, GMPPB, GNB1, GNB2, GNB4, GNG2, GNL2, GNL3, GNPAT, GNPDA1, GNPTG, GNS, GOLGA1, GOLGA4, GOLIM4, GOLPH3L, GON7, GOT1, GOT2, GPATCH4, GPHN, GPNMB, GPRIN1, GPS1, GPX1, GPX4, GPX8, GRN, GSR, GSS, GSTM1, GSTM2, GSTM3, GSTO1, GSTP1, GSTZ1, GTF2B, GTF2I, GTF3C4, GTPBP4, GXYLT1, GYG1, GYPC, GYS1, H1-10, H2AC20, H2AC6, H4C1, H6PD, HABP4, HACD2, HACL1, HADHA, HADHB, HAT1, HDAC2, HDHD2, HDHD5, HEATR1, HEATR3, HEBP1, HECTD1, HECTD3, HEXA, HEXB, HEXIM1, HGS, HIBADH, HIBCH, HINT2, HIP1, HK2, HLA-A, HLA-B, HLA-DRA, HLA-DRB1, HLTF, HMCES, HMGA2, HMGB1, HMGCL, HMGN5, HNRNPF, HNRNPH1, HNRNPH3, HNRNPK, HNRNPR, HNRNPUL2, HOOK3, HPCAL1, HS1BP3, HS2ST1, HSBP1, HSD17B10, HSD17B11, HSD17B12, HSP90B1, HSPA12A, HSPA1B, HSPA2, HSPA4L, HSPA5, HSPA9, HSPB1, HSPD1, HSPE1, HSPG2, HSPH1, HTATIP2, HYOU1, IAH1, IBA57, ICAM1, IDH1, IDH3A, IDH3B, IDH3G, IFITM3, IGBP1, IGF2BP1, IGF2BP2, IGF2BP3, IGF2R, IGFBP7, IKBIP, IL1RAP, ILKAP, IMP3, IMPDH2, INF2, INTS3, INTS8, IPO8, IQGAP3, IRS2, ISCU, ISYNA1, ITGA1, ITGA2, ITGA3, ITGA7, ITGB1, ITPA, ITPK1, ITPR3, ITPRID2, ITSN2, IVNS1ABP, KANK1, KANK2, KBTBD2, KDM3B, KDSR, KGD4, KIF13B, KPNA1, KRI1, KRR1, KTN1, L2HGDH, LACTB, LACTB2, LAMA4, LAMB1, LANCL1, LANCL2, LARP7, LARS2, LASP1, LBR, LCP1, LDAH, LEMD2, LEO1, LGALS3, LIMA1, LIMD1, LIPA, LLPH, LMAN1, LMAN2, LMCD1, LMF2, LMNA, LNPEP, LONP1, LPCAT1, LPCAT2, LPXN, LRPAP1, LRPPRC, LRRC47, LRRFIP2, LSG1, LSM4, LSM6, LTA4H, LUC7L2, LUZP1, LXN, LYAR, LYPLA2, LYST, LZIC, LZTFL1, MACROD1, MAGED2, MAN1B1, MAP1B, MAP2, MAP2K1, MAPK1, MAPRE2, MAPRE3, MARCKS, MARK2, MBD1, MBD3, MBLAC2, MCAM, MCAT, MCCC1, MCCC2, MCM3, MCM5, MDH1, MDH2, MDN1, ME2, MELTF, METAP1, METTL1, METTL13, MFGE8, MGME1, MGST3, MIA3, MICAL1, MICOS13, MIPEP, MIX23, MKRN2, MLEC, MLF2, MMAB, MMP14, MMS19, MOGS, MON2, MPDZ, MPG, MPHOSPH10, MPP1, MPRIP, MPST, MRE11, MRPL20, MRPL46, MRPS10, MRPS11, MRPS14, MRPS15, MRPS16, MRPS18B, MRPS2, MRPS21, MRPS22, MRPS23, MRPS25, MRPS26, MRPS27, MRPS28, MRPS31, MRPS34, MRPS35, MRPS5, MRPS6, MRPS7, MRPS9, MRTO4, MT-ND4, MTFR1L, MTHFD2, MTHFS, MTREX, MTX1, MTX2, MVD, MX1, MYCBP, MYG1, MYH9, MYL12A, MYO18A, MYO1B, MYO1C, MYO1D, MYO5A, MYO6, MYOF, NAA15, NAA50, NAB2, NAGA, NAGPA, NAMPT, NAP1L4, NAPG, NARS2, NAT14, NBN, NCAM1, NCLN, NCOA7, NDRG1, NDUFA10, NDUFA12, NDUFA13, NDUFA2, NDUFA5, NDUFAF2, NDUFAF3, NDUFAF4, NDUFAF7, NDUFB4, NDUFB5, NDUFS2, NDUFS3, NDUFS5, NDUFS6, NDUFS7, NDUFS8, NDUFV2, NEDD4L, NEFL, NEK9, NEMF, NES, NEU1, NF2, NFATC2, NFIC, NFKB1, NFS1, NFU1, NGFR, NHERF1, NHLRC2, NIBAN2, NIFK, NIPBL, NIPSNAP1, NIPSNAP3A, NKRF, NLN, NMD3, NMNAT1, NNMT, NNT, NOL11, NOL3, NOL9, NOP14, NOP16, NOP2, NOP53, NOP56, NOP58, NOSIP, NPC1, NPEPPS, NPM1, NPTN, NQO1, NQO2, NRBP1, NSA2, NSFL1C, NT5C2, NT5C3A, NT5DC1, NUCB1, NUCLEOLIN, NUDCD2, NUDCD3, NUDT1, NUDT19, NUDT2, NUDT5, NUDT9, NUP50, NUTF2, OAT, OGA, OGFOD1, OPA1, OSBPL11, OSBPL2, OSBPL8, OSBPL9, OSTF1, OTUD7B, OXSM, OXSR1, P3H1, P4HA2, P4HB, PACSIN2, PAFAH1B2, PAFAH1B3, PAICS, PAIP1, PANK4, PARK7, PARP14, PARP9, PAWR, PAXBP1, PAXX, PBDC1, PBK, PC, PCBP4, PCCB, PCK2, PCMT1, PCNP, PDAP1, PDCD4, PDCD6, PDCD6IP, PDCL3, PDE12, PDHA1, PDHB, PDIA3, PDIA4, PDIA5, PDK3, PDLIM1, PDLIM5, PDP1, PDS5A, PDS5B, PDXK, PDXP, PEG10, PES1, PFKL, PFKM, PFN1, PGAM1, PGD, PGM1, PGM3, PGP, PGRMC2, PHF14, PHF5A, PHGDH, PHIP, PHLDB2, PHPT1, PIK3C2A, PIK3R1, PIK3R4, PIP4K2A, PIP4K2C, PIP5K1A, PIR, PITHD1, PITPNB, PITRM1, PKN1, PLAT, PLAUR, PLBD2, PLCB3, PLCG1, PLD3, PLEC, PLEKHO2, PLIN2, PLP1, PLP2, PLS3, PLXNA1, PMM2, PNPLA8, PNPO, PNPT1, POFUT1, POGLUT3, POLB, POLDIP3, POLE3, POLR1A, POLR1B, POLR1C, POLR1D, POLR1E, POLR1F, POLR2E, POLR2H, POM121C, PON2, POR, PPA2, PPAN, PPIB, PPIL2, PPIP5K2, PPP1CA, PPP1R12A, PPP1R14B, PPP1R18, PPP1R2, PPP1R21, PPP1R9B, PPP2R1B, PPP2R5D, PPP3CA, PPP3R1, PPP6R3, PRAF2, PRAME, PRDX1, PREP, PRKACA, PRKAR1A, PRKAR2A, PRKAR2B, PRKCA, PRKCD, PRKD1, PRMT3, PRNP, PRPF38B, PRPS1, PRPS2, PRRC1, PRXL2A, PSAP, PSAT1, PSMB8, PSME1, PSME2, PSMG1, PSMG2, PSPC1, PTAR1, PTCD3, PTDSS2, PTER, PTPA, PTPN1, PTPN12, PTPN23, PTPRF, PTRHD1, PUM3, PURA, PURB, PWP2, PXN, PYCARD, PYCR1, PYGL, QDPR, QKI, QTRT1, QTRT2, RAB14, RAB27A, RAB29, RAB32, RAB34, RAB38, RAB5A, RAB7A, RAB9A, RABEP2, RABGAP1, RABL6, RAD21, RAD50, RAI1, RAI14, RANGAP1, RAP1GDS1, RAP2B, RAPH1, RARS2, RASA3, RASAL2, RAVER1, RBM3, RBPMS, RCL1, RCN3, RDH13, RDX, RER1, RETSAT, REXO2, RGS10, RHEB, RHOC, RHOT1, RILPL1, RNF114, RNF14, RNF213, RNF214, RNMT, ROCK2, RPL19, RPL36, RPL7L1, RPRD1B, RPS11, RPS14, RPS20, RPS4Y1, RPS6KA5, RRAGC, RRM1, RRM2B, RRP1, RRP15, RRP9, RRS1, RSL1D1, RTCA, RTF2, RTN3, RUSF1, RUVBL1, RUVBL2, S100A1, S100A6, S100B, SACM1L, SAE1, SAMD9, SAMHD1, SAMM50, SARM1, SARS2, SBDS, SCARB1, SCD, SCLY, SCP2, SCPEP1, SCRIB, SCYL2, SDCBP, SDF2, SDF2L1, SDF4, SDSL, SEC11A, SEC14L2, SEC16A, SEC23A, SEC24B, SEC24D, SEL1L, SEPTIN6, SEPTIN8, SERPINB1, SERPINB8, SERPINB9, SERPINE2, SERPINH1, SETD7, SFXN3, SGCD, SGTB, SH3BGRL3, SH3BP1, SH3PXD2B, SHC1, SHMT1, SHMT2, SHPK, SHROOM2, SHTN1, SIRAL1, SKIC8, SLC12A4, SLC16A3, SLC1A4, SLC25A10, SLC25A12, SLC25A20, SLC25A3, SLC25A5, SLC26A2, SLC27A1, SLC30A1, SLC35E1, SLC3A2, SLC4A7, SLC5A3, SLC67A1, SLC7A1, SLC7A5, SLFN5, SLU7, SMAD3, SMARCA2, SMARCA5, SMARCC1, SMC3, SMG1, SMPD1, SMPD4, SMYD5, SNCA, SNF8, SNTB1, SNTB2, SNU13, SNX2, SNX30, SNX5, SNX8, SNX9, SOAT1, SORBS1, SORBS3, SORT1, SOX13, SP1, SPAG9, SPATS2, SPATS2L, SPCS2, SPIN1, SPNS1, SPR, SPRED1, SPRYD4, SQOR, SQSTM1, SRA1, SRC, SRGAP2, SRI, SRM, SRPK1, SRPK2, SRPRA, SRSF3, SSB, ST13, ST3GAL4, STAM, STAT1, STAT3, STAT5B, STAU1, STAU2, STIM1, STK10, STK26, STMN1, STOM, STOML2, STT3A, STX3, STX7, STXBP1, SUB1, SUCLG2, SUGT1, SUMF2, SUN1, SUN2, SURF4, SWAP70, SYNE2, SYNE3, SYNM, SYNRG, SYPL1, TACC1, TAF15, TAGLN2, TAMM41, TANC1, TANGO2, TARS1, TBC1D10A, TBC1D22A, TBC1D23, TBC1D4, TBCB, TBL2, TBL3, TCIRG1, TDRD7, TES, TFAM, TFB2M, TFCP2, TFG, TFIP11, TFRC, TGFB1I1, TGM2, THEM4, THNSL1, THOC1, THOC2, THOC5, THOC6, TIA1, TIMCC, TIMM13, TIMM44, TIMM50, TIMM8A, TIMMDC1, TIMP3, TJP1, TKFC, TLE3, TM9SF3, TMED10, TMED2, TMED4, TMED7, TMED9, TMEM126A, TMEM201, TMEM209, TMEM245, TMF1, TMPO, TMTC3, TMX2, TMX3, TNC, TNIK, TNIP1, TNPO3, TNRC6B, TNS3, TOLLIP, TOM1, TOM1L1, TOM1L2, TOMM20, TOMM22, TOP2A, TOP2B, TOR1A, TOR1AIP2, TP53I3, TPD52, TPI1, TPMT, TPP1, TPRG1L, TPRKB, TRAP1, TRAPPC3, TRAPPC4, TRAPPC5, TRIM28, TRIM3, TRIM33, TRIM5, TRIO, TRIP12, TRIP13, TRIP4, TRIP6, TRMT1, TRMT2A, TRMT6, TRMT61A, TRNT1, TRPV2, TSC22D4, TSFM, TSLIG1, TSN, TSPYL1, TST, TTC4, TTLL12, TUBA1B, TUBB, TUBB4B, TUBB6, TUBB8, TUFM, TWF2, TXN2, TXNDC17, TXNDC5, TXNL1, TXNRD1, TXNRD2, UACA, UBA2, UBE2J1, UBE2L3, UBE2L6, UBE2O, UBE2Z, UBE3C, UBE4B, UBL4A, UBL7, UBR1, UBXN1, UCHL5, UGDH, UGGT2, UNG, UPP1, UQCR10, UQCRB, UQCRC1, URB1, URI1, UROD, USO1, USP14, USP19, USP4, USP48, USP5, UTP14A, UTP15, UTP20, UTP4, UTP6, UTRN, UXS1, UXT, VAC14, VAMP3, VAT1, VCPIP1, VDAC1, VDAC2, VDAC3, VKORC1L1, VMP1, VPS16, VPS25, VPS26A, VPS26C, VPS28, VPS33A, VPS35L, VPS36, VPS37B, VPS45, VPS4A, VPS50, VRK1, WASL, WBP2, WDFY1, WDR1, WDR12, WDR3, WDR36, WDR4, WDR43, WDR46, WDR70, WDR74, WDR75, WDR77, WDR81, WDR91, WDTC1, WIPF1, WIPI1, XPNPEP3, XPOT, XRCC5, XRCC6, YAP1, YARS2, YKT6, YTHDC2, YWHAG, YWHAH, YWHAQ, ZC3H11A, ZC3H7B, ZCCHC17, ZEB2, ZFYVE16, ZNF148, ZNF326, ZYX

Column: MSB-14-e7858-s004.xlsx-SK-Mel28_Hsp90i_vs_BRAFi-Gene_names
Caption: Overall, we identified ~7,000 proteins and ~15,500 phosphosites with a localization probability > 0.75 (**Dataset EV2**)  Dataset EV2  Click here for additional data file
Genes (517): A2M, AAAS, ABCC5, ACAP2, ACTR1B, ADAM9, ADSL, ADSS2, AGFG1, AHCTF1, AHSA1, AK5, AKAP11, AKAP12, AKT1, ALDH1A1, ALDH1A3, ALKBH5, AMOT, ANKS1A, ANXA1, APMAP, APOBEC3F, ARFGEF2, ARFIP2, ARHGAP18, ARHGEF11, ARHGEF18, ARHGEF2, ARL2, ARPC1A, ARPC1B, ARRB1, ASB9, ASCC3, ASNS, ATM, ATP1B1, ATXN10, AUP1, BAG3, BAG5, BID, BMS1, BTAF1, BZW2, CADM1, CALCOCO2, CALR, CALU, CAP1, CAP2, CARMIL1, CASP1, CAV1, CBR3, CBS, CCDC134, CCDC50, CCDC88A, CCT2, CCT3, CCT4, CCT5, CCT6A, CCT7, CCT8, CD2AP, CD74, CD81, CD99, CDC37, CDC42BPB, CDK11A, CDK5, CEP131, CFAP36, CHORDC1, CHTF18, CLASP2, CLCN6, CLIC2, CMTR1, CNN2, CNPY3, COL19A1, COPZ1, CPM, CPSF1, CPT1A, CRELD2, CRYAB, CST3, CTHRC1, CUL4A, CWC27, CWF19L1, CYP51A1, DAB2, DAP, DBI, DCT, DCTN2, DCTN4, DCTN5, DCTN6, DDI2, DDX50, DDX52, DEK, DHCR7, DHPS, DHX38, DHX40, DIAPH2, DIDO1, DIMT1, DIP2B, DNAAF5, DNAJA1, DNAJA4, DNAJB1, DNAJB11, DNAJB4, DNAJC10, DNAJC7, DNMT1, DNTTIP2, DOCK7, DRG1, DSG2, DYNC1LI2, DYNLT3, ECPAS, EIF2D, ELAC2, ELF1, ELP1, ERAP2, ERCC2, ERCC3, ERLEC1, ERO1A, FAM114A1, FAM3C, FAR1, FDPS, FGD4, FHIP2A, FKBP10, FKBP4, FLYWCH2, FNBP1L, FRMD4A, FSTL1, GALNT1, GBP1, GEMIN5, GFPT1, GMPR, GMPR2, GNE, GNG12, GNS, GOLGB1, GOLM1, GOLPH3, GOSR1, GPX4, GSDMD, GTF3C1, GTF3C4, H1-1, H1-10, H1-4, H1-5, H2AC20, H3-3A, H3C1, H3C15, H4C1, HACD3, HDHD2, HEATR1, HEATR5A, HECTD1, HECTD3, HIKESHI, HINT1, HMCES, HMGB3, HP1BP3, HPS5, HSBP1, HSDL1, HSP90AA1, HSP90AB1, HSPA1B, HSPA4, HSPA8, HSPB1, HSPBP1, HSPH1, HTT, IER3IP1, IFI35, IGFBP7, IKBKG, INTS12, INTS13, INTS14, INTS3, INTS7, INTS8, IPO4, IPO8, IRF3, ISG20, ITGA6, ITGB8, ITSN2, KANK1, KANK2, KIAA0930, KIF7, KIRREL1, L1CAM, LAMB2, LCP1, LMAN1, LOXL3, LPXN, LRPAP1, LRRC40, LRRC47, LRRC8E, LRRFIP1, LRWD1, LYPLA2, LYST, MAGED1, MAP1LC3B, MAP2K3, MAP4K4, MATN2, MCFD2, MCM2, MCM3, MCM4, MCM5, MCM6, MCM7, MCTS1, METTL3, MGLL, MID1, MINDY1, MINPP1, MME, MOB1A, MOCS3, MPG, MPZ, MRPL20, MRPS14, MSH2, MSH6, MTAP, MTDH, MTHFD2, MXRA7, MYL9, MYO1B, MYO1C, NAGLU, NASP, NCAM1, NDRG1, NDRG3, NEFL, NEK9, NFKB1, NOL11, NOL6, NOL9, NOP14, NOTCH2, NPEPL1, NR3C1, NSDHL, NSUN5, NT5C3A, NUBP2, NUDC, NUDT9, NUP37, OGFR, OS9, OSBPL1A, OTUD7B, P2RX7, P3H2, P4HA1, P4HA2, PANK4, PARP14, PATL1, PCBP4, PCID2, PCK2, PDCD11, PDCD4, PDCL3, PDIA4, PDIA6, PDLIM4, PDLIM5, PDPK1, PDS5B, PDXDC1, PEG10, PELP1, PEX14, PHIP, PHLDB2, PHPT1, PI4KA, PIK3C2A, PIK3R1, PLAA, PLD3, PLIN2, PLOD1, PLOD2, PLOD3, PLS3, PLXNA1, PMP2, POFUT1, POFUT2, POLD1, PPP1R7, PPP2R5A, PPP2R5E, PPWD1, PRDX1, PRDX2, PRDX4, PREPL, PRKAR1A, PRKCSH, PRKDC, PRP4K, PSCA, PSMD10, PTBP3, PTK7, PTPRS, PUM1, PWP2, PXN, QSOX2, RAB18, RAB38, RAB3GAP2, RAD21, RAP2C, RARS2, RASAL2, RBM28, RCC2, RCN1, RCN3, RFC4, RIOX1, RNASEH2A, RNF214, RNH1, ROCK1, ROCK2, RPH3A, RRAGA, RRM2B, RRP9, SACM1L, SAR1A, SCD, SCFD2, SCRIB, SCYL1, SDCBP, SDF2, SEC24D, SERPINB9, SERPINH1, SGTA, SH3BP4, SH3KBP1, SHC1, SIL1, SLC12A4, SLC1A4, SLC1A5, SLC38A2, SLC3A2, SLC4A7, SLC7A5, SLFN5, SMARCA1, SMARCC1, SMG8, SNAP23, SNAP29, SNX18, SOAT1, SORBS1, SORBS3, SPAG9, SPARC, SPATS2, SPRYD4, SRC, SRI, SRP19, SSR4, STAT2, STIP1, STK10, STMN1, STRN4, STUB1, STX16, SUMF1, SUMF2, SUN2, SYAP1, SYNE3, TACC1, TAOK3, TBC1D4, TBCD, TBK1, TBL2, TBL3, TERF2IP, TES, TEX10, TFAP2A, TGFB1I1, TGFBRAP1, TGM2, TGOLN2, TM9SF4, TMEM165, TMEM205, TMEM245, TMEM263, TMF1, TNS1, TOE1, TOM1L2, TP53BP1, TPD52L1, TPM3, TRABD, TRIM4, TRIM5, TRMT1L, TRMT2A, TRMT6, TRMT61A, TSPO, TSPYL1, TTF2, TUBB4A, TXNDC12, TXNDC5, UBE2J1, UBQLN1, UBR1, UFM1, UGDH, UNC45A, USP19, USP24, USP47, USP48, UTP14A, UTP15, UTP4, UXS1, VCL, VPS11, VPS16, VPS18, VPS33A, VPS4A, VPS4B, VRK1, WDFY1, WDR13, WDR3, WDR36, WDR43, WDR44, WDR46, WDR81, WDR91, WIPF1, YAP1, YIF1B, YIPF3, YKT6, ZC3H7B, ZEB2, ZFYVE16, ZPR1

Column: MSB-14-e7858-s004.xlsx-SK-Mel28_Hsp90i_vs_DMSO-Gene_names
Caption: Overall, we identified ~7,000 proteins and ~15,500 phosphosites with a localization probability > 0.75 (**Dataset EV2**)  Dataset EV2  Click here for additional data file
Genes (560): AAAS, ABAT, ACADS, ACAP2, ACOT2, ACSF2, ACTR1B, ADAM10, ADAM9, ADD1, ADD3, ADPRS, AHCYL1, AK5, AKAP11, AKAP12, AKT1, ALAD, ALDH1A1, ALDH1A3, ALDH1B1, ALDH1L2, ALDH6A1, ALKBH5, AMOT, ANAPC7, ANKS1A, ANXA11, ANXA2, ANXA4, ANXA7, APIP, AQR, ARHGEF2, ARL3, ARMC6, ARMC9, ARMCX1, ARMCX2, ARPC1B, ASB9, ASCC2, ASNS, ASRGL1, ATM, ATP1A1, ATP6V1A, ATP6V1B2, B2M, BAG3, BCHE, BICD2, BID, BIN1, BKGD, BMS1, BROX, BTAF1, BYSL, CAMK4, CAP2, CARMIL1, CAV1, CBS, CBX3, CCDC88A, CD99, CDC37, CDC42EP4, CDC73, CDH2, CDIPT, CDK11A, CDK2, CDK5, CDK6, CDK9, CDKN2A, CFAP298, CFAP36, CHCHD2, CHCHD6, CHD1, CHD1L, CHD3, CHMP4B, CHORDC1, CHTF18, CISD1, CLASP2, CLIC2, CLIC4, CMTR1, CNDP2, CNP, COBLL1, COMMD7, COQ5, COQ8A, CORO1B, CPM, CPSF2, CROCC, CRYL1, CRYZ, CRYZL1, CTHRC1, CTNNB1, CTSK, CUL4A, CWF19L1, CYB5R3, CYTH3, DBI, DCAF13, DCT, DDI2, DDX21, DDX47, DDX5, DDX56, DECR1, DHCR24, DHX38, DIDO1, DIMT1, DNAJA4, DNAJB1, DNAJB2, DNAJB4, DNAJC19, DNMT1, DNTTIP2, DOCK1, DOCK7, DUS3L, DUT, DYNC1LI2, DYNLT3, ECE1, ECHDC1, ECM1, EIF1AY, EIF2A, EIF4EBP1, ELAC2, ELOVL1, ELP1, ENTPD1, EPB41, EPB41L3, EPS15, EPS8, ESF1, EXOC6B, FAM114A1, FAR1, FBXO22, FECH, FERMT2, FHL2, FIG4, FIP1L1, FKBP4, FLNA, FN1, FN3K, FNBP1L, FNDC3B, FRMD4A, FSTL1, GAMT, GATD1, GATD3, GBP1, GDAP1, GEMIN5, GGA1, GGA2, GGCX, GHDC, GLG1, GMPR, GMPR2, GNAQ, GNL2, GOLM1, GPATCH11, GPATCH4, GPNMB, GPR143, GRSF1, GRWD1, GSTM1, GSTM2, GSTP1, GSTZ1, GTF3C1, GTF3C4, H4C1, HACD3, HAT1, HDHD2, HEATR1, HEATR5A, HEBP1, HECTD3, HIBCH, HK2, HLA-C, HMCN1, HNMT, HNRNPK, HP1BP3, HSPA12A, HSPA1B, HSPA8, HSPB1, HSPG2, HSPH1, HTT, ICAM1, IDH1, IK, IKBKG, IL1RAP, ILK, INPP5F, INTS11, INTS13, INTS3, INTS7, INTS8, IPO4, IRF2BPL, ISG20, ISOC2, ITGB8, ITPKB, ITPR1, ITSN2, IVNS1ABP, JPT1, KANK2, KIAA0930, KIF7, KIRREL1, KPNA2, KRT18, KYNU, L1CAM, LAMB2, LARP4, LGALS3, LIMA1, LOXL3, LPIN1, LPP, LRBA, LRPAP1, LRRC40, LRRC47, LRSAM1, LSM12, LYPLA2, MAP2K3, MAP2K6, MAP4K4, MCM2, MCM3, MCM4, MCM5, MCM6, MCM7, MECP2, MELTF, METTL3, METTL9, MGLL, MICAL3, MICALL1, MID1, MIF, MLIP, MMP14, MOCS3, MOV10, MOXD1, MPG, MPP1, MSH2, MSH6, MTFR1L, MTHFD2, MTREX, MYLK, MYO18A, MYO1D, MYOF, NAA35, NAB2, NAGPA, NASP, NAXD, NCAPD2, NCAPG, NCAPH, NCOA7, NDUFB1, NEK9, NFKB1, NLE1, NNT, NOL11, NOL6, NOLC1, NOP14, NOTCH2, NR3C1, NRBP1, NRDC, NSUN5, NTMT1, NUCB1, NUDCD3, NUP188, NUP37, NUP50, NUTF2, OAS3, OGFR, OPTN, OSBPL1A, OTUD7B, PAFAH1B2, PAK1, PAK4, PANK4, PATL1, PBK, PBXIP1, PCBP4, PCID2, PCNA, PCYT2, PDCD4, PDE4DIP, PEA15, PEBP1, PEG10, PHIP, PI4KA, PIGS, PIK3C2A, PIK3CB, PIN4, PIR, PITHD1, PLA1A, PLAA, PLAUR, PLCB3, PLP1, PLS3, PLXNA1, PLXNC1, PMEL, PMP2, POFUT2, POLD1, POLE3, POLR1F, PPP1R10, PPP2R5A, PPWD1, PRAME, PRDX1, PRDX2, PREB, PRKAR1A, PRKCD, PRNP, PRP4K, PRRC2A, PSMD10, PTGR1, PTK2, PTK7, PTPRS, PURA, PUS7, PWP2, PYGB, PYGL, QPRT, RAB27A, RABGAP1, RABL6, RANGAP1, RAP2A, RASAL2, RB1, RBPMS, RCC2, RFC2, RFC4, RNASEH2A, RNF20, RNF214, RNF31, ROCK1, ROCK2, RPF2, RPH3A, RPL19, RPS15, RPS4Y1, RRP1, RRP15, RYBP, SAMD9, SASH1, SCIN, SCOC, SCRIB, SDCBP, SEC61A1, SENP3, SEPTIN8, SERPINB8, SERPINB9, SERPINE2, SERPINH1, SETD3, SGCB, SH3BGRL, SH3BP4, SIRPA, SLC1A4, SLC1A5, SLC26A2, SLC27A3, SLC27A4, SLC2A1, SLC35B2, SLC38A2, SLC4A7, SLC7A1, SLFN5, SLU7, SMARCA1, SMARCC1, SMC2, SMC4, SMG8, SMG9, SMYD5, SNAP29, SNX18, SNX27, SNX30, SOD1, SOD2, SORBS1, SORBS3, SORD, SP100, SPAG9, SPATA20, SPR, SPRY4, SQSTM1, SRC, SRPRA, ST13, STAT2, STIP1, STRN4, STX8, SUMF2, SUPV3L1, SYNRG, TAF7, TANC1, TANGO2, TAOK3, TBCD, TBK1, TBL2, TBL3, TFRC, TGFB1I1, TGFBRAP1, THOC5, TIMP2, TIMP3, TJP1, TMEM245, TMLHE, TNS1, TNS3, TOM1, TOM1L2, TOMM20, TP53BP1, TRABD, TRIM2, TRIM5, TRIM63, TRMT1L, TRMT2A, TRMT6, TRMT61A, TSC22D4, TSN, TSNAX, TSPYL1, TSTD1, TTC5, TTF2, TUBB4A, TUBB8, TXLNA, TXNRD1, TXNRD2, UAP1, UBASH3B, UBR1, UFM1, UMPS, UNC119B, UQCRH, URB1, USP19, USP47, UTP14A, UTP15, UTP4, UTP6, UTRN, UXS1, VAT1, VPS39, VPS4A, VPS50, VRK1, WARS2, WASF2, WDFY1, WDR3, WDR36, WDR43, WDR44, WDR46, WDR74, WDR75, YAP1, ZCCHC8, ZEB2, ZFYVE16
